Gene lists read by software from the paper's tables and supplementary files (Rummagene). Names were converted to human gene symbols, whatever the organism studied; row order is not kept.

Genes (5): ELOVL2 FADS1 GCKR NRBF2 NTAN1
Column: 1591.nxml--Gene
Caption: SNP, its PUFA-increasing allele, the estimated SNP-PUFA magnitude of association (beta), and its SE (**Table 1**)  The instrument variables for the PUFAs that were used for the MR studyNRBF2FADS1NTAN1ELOVL2GCKRA2 - other alleleIV - instrument variable

Paper: PMC9306272
